Source: Rummagene, which extracts columns of genes from supplementary tables. Genes are given as human symbols even where the study used another organism, and not in the table's order.

Genes (56): ACVRL1, ADAMTSL1, ADCY4, AFAP1L1, ARHGEF15, CALCRL, CBLN1, CD93, CLDN5, CLEC14A, CYYR1, ECSCR, EFNB2, ELK3, EMCN, ESAM, EXOC3L1, FABP4, FGD5, FLT1, GIPC3, GJA4, GPIHBP1, GPR4, HSPA12B, JAM2, KANK3, LMO2, LOXHD1, MEF2C, MMRN2, NOTCH4, NOVA2, PCDH12, PECAM1, PLCL1, QRFPR, RAMP2, RAPGEF3, RHOJ, SCN4A, SEMA6B, SH2D3C, SHROOM4, SLCO2A1, SOX17, SOX18, SPRY1, SRL, TCF4, TIE1, TM4SF18, TSPAN18, USHBP1, VWF, ZNF521
Column: Table2.xlsx-Table_S2-2-Unnamed_34

Genes (57): ACVRL1, ADAMTSL1, ADCY4, AFAP1L1, ARHGEF15, CALCRL, CBLN1, CD93, CLDN5, CLEC14A, CYYR1, ECSCR, EFNB2, ELK3, EMCN, ESAM, EXOC3L1, EXOC3L2, FABP4, FGD5, FLT1, GIPC3, GJA4, GPIHBP1, GPR4, HSPA12B, JAM2, KANK3, LMO2, LOXHD1, MEF2C, MMRN2, NOTCH4, NOVA2, PCDH12, PECAM1, PLCL1, QRFPR, RAMP2, RAPGEF3, RHOJ, SCN4A, SEMA6B, SH2D3C, SHROOM4, SLCO2A1, SOX17, SOX18, SPRY1, SRL, TCF4, TIE1, TM4SF18, TSPAN18, USHBP1, VWF, ZNF521
Column: Table2.xlsx-Table_S2-2-Unnamed_35

Genes (68): ADCK5, C6orf62, CBX7, CERK, CHRAC1, CLVS1, COMMD5, CPLX1, CPSF1, CSPP1, DAPK2, DCAF4, DGAT1, ERBB3, FBXL6, FGFR4, GLI4, GPAA1, GPX2, GSDMD, HSF1, IHH, JRK, KLHL21, KRTAP5-7, LRRC14, LRRC20, LRRC24, LRRC69, LSS, MAF1, MAST1, NACC2, PARP10, PEX6, PLEC, PPP1R16A, PUF60, RPS6KL1, SACK1H, SCRIB, SETMAR, SHARPIN, SLC33A2, SMO, TIGD5, TLE6, TMPRSS9, TOP1MT, TRAPPC9, TYSND1, VPS28, VSIG10L, WBP2NL, ZC3H3, ZFAND1, ZFP41, ZFTRAF1, ZNF16, ZNF250, ZNF251, ZNF34, ZNF517, ZNF696, ZNF7, ZNF706, ZNF707, ZSCAN2
Column: Table2.xlsx-Table_S2-2-Unnamed_36; Table2.xlsx-Table_S2-2-Unnamed_37

Genes (39): ARFGEF1, AZIN1, CHD7, DPY19L4, EFR3A, FAM120A, FAM91A1, GTF2H2C, LYPLA1, MTFR1, NBN, NIPAL2, OSGIN2, OTUD6B, OXR1, PCMTD1, PHF20L1, PLEKHF2, PRKDC, RB1CC1, RRM2B, SGK3, SLC25A32, SNX16, STAU2, TAF2, TGS1, TMEM64, TRIM4, TSNARE1, UBE2W, UBR5, UBXN2B, VCPIP1, VPS13B, WWP1, YTHDF3, ZHX1, ZNF623
Column: Table2.xlsx-Table_S2-2-Unnamed_38

Genes (40): ARFGEF1, AZIN1, C8orf44-SGK3, CHD7, DPY19L4, EFR3A, FAM120A, FAM91A1, GTF2H2C, LYPLA1, MTFR1, NBN, NIPAL2, OSGIN2, OTUD6B, OXR1, PCMTD1, PHF20L1, PLEKHF2, PRKDC, RB1CC1, RRM2B, SGK3, SLC25A32, SNX16, STAU2, TAF2, TGS1, TMEM64, TRIM4, TSNARE1, UBE2W, UBR5, UBXN2B, VCPIP1, VPS13B, WWP1, YTHDF3, ZHX1, ZNF623
Column: Table2.xlsx-Table_S2-2-Unnamed_39

Genes (60): ARMC1, ASPH, ATP6V1C1, ATP6V1H, BOP1, C8orf33, C8orf76, CHCHD7, CHMP4C, COPS5, COX6C, CPNE3, CYC1, DCAF13, DEPTOR, DERL1, DLAT, EBAG9, ENY2, EXOSC4, EXT1, GALK2, GRINA, KHDRBS3, MED30, MRPL13, MRPL15, MRPS28, MTDH, NDUFB9, NSMCE2, NUDCD1, PABPC1, PEX2, POLR2K, PTDSS1, PTK2, RAB2A, RAD21, RNF139, RRS1, SCD, SDCBP, SQSTM1, STK3, TATDN1, TCEA1, TERF1, TKT, TMEM68, TMEM70, TPD52, TRAM1, TYW2, UBE2V2, UGT2A1, UGT2A2, UQCRB, UTP23, ZHX2
Column: Table2.xlsx-Table_S2-2-Unnamed_40; Table2.xlsx-Table_S2-2-Unnamed_41

Genes (80): BEX5, C8orf48, CADM4, DNAL1, EDA, EXD2, FAHD2B, FAM174B, GLRB, GRID1, KANK2, MAGI2, MAMLD1, NEO1, NOVA1, PCDHA1, PCDHA10, PCDHA11, PCDHA12, PCDHA13, PCDHA2, PCDHA3, PCDHA4, PCDHA5, PCDHA6, PCDHA7, PCDHA8, PCDHA9, PCDHAC1, PCDHAC2, PCDHB10, PCDHB11, PCDHB12, PCDHB13, PCDHB14, PCDHB15, PCDHB16, PCDHB2, PCDHB3, PCDHB4, PCDHB5, PCDHB6, PCDHB7, PCDHB8, PCDHB9, PCDHGA1, PCDHGA10, PCDHGA11, PCDHGA12, PCDHGA2, PCDHGA3, PCDHGA4, PCDHGA5, PCDHGA6, PCDHGA7, PCDHGA8, PCDHGA9, PCDHGB1, PCDHGB2, PCDHGB3, PCDHGB4, PCDHGB5, PCDHGB6, PCDHGB7, PCDHGC3, PCDHGC4, PCDHGC5, PCLO, PFN2, PLEKHG4B, PPM1H, PRDM11, SPATA6, SRPK3, TAF7, TRHDE, TSPAN13, VAMP2, ZC4H2, ZMAT4
Column: Table2.xlsx-Table_S2-2-Unnamed_42; Table2.xlsx-Table_S2-2-Unnamed_43

Genes (42): BST2, CMPK2, DDX60, DDX60L, DHX58, DTX3L, EPSTI1, HERC5, HERC6, IFI27, IFI35, IFI44, IFI44L, IFI6, IFIH1, IFIT1, IFIT2, IFIT3, IFIT5, IRF9, ISG15, MX1, NMI, OAS1, OAS2, OAS3, OASL, PARP14, PARP9, RIGI, RSAD2, RTP4, SAMD9, SP100, TDRD7, TRIM14, TRIM21, UBA7, UBE2L6, USP18, XAF1, ZNFX1
Column: Table2.xlsx-Table_S2-2-Unnamed_44; Table2.xlsx-Table_S2-2-Unnamed_45

Genes (335): ADAMTS4, ADM, AKAP12, AMD1, AMER1, AMOT, ARF6, ARHGEF5, ARMC7, ARPC5L, ASH2L, ATF7IP, ATG101, AXIN1, BAG3, BCAR1, BCL3, BMAL2, BRIX1, BTG3, BYSL, C12orf60, C2CD4B, CALM2, CALU, CASP4, CAV2, CCDC120, CCDC121, CCDC71L, CCDC86, CCDC9, CCT2, CD274, CDC23, CDC42EP1, CDC42SE1, CDK16, CDKN1A, CDKN2D, CEBPA, CEBPD, CHMP4B, CHSY1, CLCF1, CLDN14, CNOT9, CREB5, CSNK1D, CSRNP3, DDX24, DDX5, DLGAP4, DNMT3B, DOT1L, DUSP14, DUSP19, EEPD1, EHD4, ELF3, ELL, EPHB3, EPOP, ERF, ERI1, ETFBKMT, ETS2, EVA1C, EZH1, EZR, FADD, FAM117A, FAM131A, FAM161B, FAM217B, FBXL20, FBXO27, FBXO32, FIGN, FJX1, FOSL1, FOSL2, FOXK2, FRK, G0S2, GAB1, GPAT3, GPATCH1, GPATCH4, GPBP1L1, GRWD1, GTPBP1, GTPBP4, GYG1, H3-3B, HABP4, HILPDA, HMCES, HMOX1, HNRNPAB, HNRNPDL, HNRNPF, ICAM1, IER5L, IFNGR1, IFNGR2, IL15RA, IL33R, IL4R, ING1, IRF1, IRF2BPL, ITPKC, ITPRIP, JAKMIP2, JMJD6, JOSD1, KCTD18, KDM4A, KDM6B, KLF16, KLLN, KPNA2, KRT18, KRT8, LENG9, LIMK2, LMNA, LRRC73, LSM14B, LTV1, LYSMD2, MAF, MAFK, MAP1S, MAP2K3, MAP3K14, MAPKAPK2, MARCHF3, MEAF6, MED9, METRNL, METTL1, MIDN, MINDY1, MLF1, MMP19, MOB3C, MSANTD3, MTMR4, MTNAP1, MYADM, MYBPH, MYCL, NAF1, NCOA7, NDRG3, NFKB2, NHSL1, NINL, NIP7, NOP16, NOP2, NOP56, NOP58, NR2F2, NSUN6, NUAK2, NXT1, ODC1, ORAI3, OSR1, PBDC1, PCDH18, PDLIM1, PEDS1, PEX11B, PFKFB3, PHC2, PHF13, PHLDA2, PIM1, PIM2, PIM3, PINX1, PLCL2, PLEKHH3, PLIN3, PLK2, PLK3, POLR1C, POLR3D, PPAN, PPARD, PPP1CC, PPP4R1, PPRC1, PRNP, PRPF4, PRXL2C, PSPC1, PTPN1, PTRH2, PUM3, PVR, PXDC1, PXMP4, RAB20, RAB3A, RASL11A, RBL1, RBM38, RBM4B, RCE1, RELB, RETREG2, RFX2, RFX7, RGCC, RIN1, RIOK1, RIPK4, RMND1, RND1, RNF115, RNF19B, RNF20, RNF43, ROM1, RPGR, RRP12, RRP36, RRS1, RUNX1, SBNO2, SDC4, SDCBP, SEH1L, SEMA4B, SERPINA3, SERPINB1, SERPINB8, SERTAD1, SERTAD2, SETDB2, SGK1, SH3TC1, SHB, SKIDA1, SLC10A3, SLC2A3, SLCO4A1, SMO, SMOX, SOCS1, SOCS3, SOX7, SPATA6L, SPHK1, SPHK2, SPSB1, SQOR, SRSF12, STK17A, STX12, SUFU, SWT1, TACSTD2, TBX3, TCAF2, TCEANC2, TEAD3, TEAD4, TESK2, TFE3, TGIF2, THBD, TICAM1, TIFA, TIMM23B, TM4SF1, TMEM169, TMEM185B, TMEM25, TMEM42, TNFRSF12A, TNFRSF1A, TOB1, TRAF4, TRAPPC14, TRIM15, TRIM40, TSC22D1, TTLL11, TUBA1C, TUBB6, TYSND1, UBAP1, UBE2D1, UMPS, UPP1, URGCP, USP30, USP36, UTP14A, UTP3, VAPA, VASP, WDR1, WTAP, YRDC, YWHAH, YWHAZ, ZBTB5, ZC2HC1C, ZER1, ZFP1, ZFP14, ZFP64, ZFP90, ZFYVE1, ZFYVE27, ZKSCAN1, ZKSCAN3, ZMYM3, ZNF165, ZNF248, ZNF552, ZNF584, ZNF599, ZNF616, ZNF672, ZNF74, ZSCAN26, ZYX
Column: Table2.xlsx-Table_S2-3-Table_S2-3_Clustering_results_of_WGCNA_of_TCGA-LIHC_and_ICGC-LIRI-JP_cohorts_related_to_Figure_1_TCGA-LIHC_differentially_co-expressed_clusters

Genes (336): ADAMTS4, ADM, AKAP12, AMD1, AMER1, AMOT, ARF6, ARHGEF5, ARMC7, ARPC5L, ASH2L, ATF7IP, ATG101, AXIN1, BAG3, BCAR1, BCL3, BMAL2, BRIX1, BTG3, BYSL, C12orf60, C2CD4B, CALM2, CALU, CASP4, CAV2, CCDC120, CCDC121, CCDC71L, CCDC86, CCDC9, CCT2, CD274, CDC23, CDC42EP1, CDC42SE1, CDK16, CDKN1A, CDKN2D, CEBPA, CEBPD, CHMP4B, CHSY1, CLCF1, CLDN14, CNOT9, CREB5, CSNK1D, CSRNP3, DDX24, DDX5, DLGAP4, DNMT3B, DOT1L, DUSP14, DUSP19, EEPD1, EHD4, ELF3, ELL, EPHB3, EPOP, ERF, ERI1, ETFBKMT, ETS2, EVA1C, EZH1, EZR, FADD, FAM117A, FAM131A, FAM161B, FAM217B, FBXL20, FBXO27, FBXO32, FIGN, FJX1, FOSL1, FOSL2, FOXK2, FRK, G0S2, GAB1, GPAT3, GPATCH1, GPATCH4, GPBP1L1, GRWD1, GTPBP1, GTPBP4, GYG1, H3-3B, HABP4, HILPDA, HMCES, HMOX1, HNRNPAB, HNRNPDL, HNRNPF, HOMEZ, ICAM1, IER5L, IFNGR1, IFNGR2, IL15RA, IL33R, IL4R, ING1, IRF1, IRF2BPL, ITPKC, ITPRIP, JAKMIP2, JMJD6, JOSD1, KCTD18, KDM4A, KDM6B, KLF16, KLLN, KPNA2, KRT18, KRT8, LENG9, LIMK2, LMNA, LRRC73, LSM14B, LTV1, LYSMD2, MAF, MAFK, MAP1S, MAP2K3, MAP3K14, MAPKAPK2, MARCHF3, MEAF6, MED9, METRNL, METTL1, MIDN, MINDY1, MLF1, MMP19, MOB3C, MSANTD3, MTMR4, MTNAP1, MYADM, MYBPH, MYCL, NAF1, NCOA7, NDRG3, NFKB2, NHSL1, NINL, NIP7, NOP16, NOP2, NOP56, NOP58, NR2F2, NSUN6, NUAK2, NXT1, ODC1, ORAI3, OSR1, PBDC1, PCDH18, PDLIM1, PEDS1, PEX11B, PFKFB3, PHC2, PHF13, PHLDA2, PIM1, PIM2, PIM3, PINX1, PLCL2, PLEKHH3, PLIN3, PLK2, PLK3, POLR1C, POLR3D, PPAN, PPARD, PPP1CC, PPP4R1, PPRC1, PRNP, PRPF4, PRXL2C, PSPC1, PTPN1, PTRH2, PUM3, PVR, PXDC1, PXMP4, RAB20, RAB3A, RASL11A, RBL1, RBM38, RBM4B, RCE1, RELB, RETREG2, RFX2, RFX7, RGCC, RIN1, RIOK1, RIPK4, RMND1, RND1, RNF115, RNF19B, RNF20, RNF43, ROM1, RPGR, RRP12, RRP36, RRS1, RUNX1, SBNO2, SDC4, SDCBP, SEH1L, SEMA4B, SERPINA3, SERPINB1, SERPINB8, SERTAD1, SERTAD2, SETDB2, SGK1, SH3TC1, SHB, SKIDA1, SLC10A3, SLC2A3, SLCO4A1, SMO, SMOX, SOCS1, SOCS3, SOX7, SPATA6L, SPHK1, SPHK2, SPSB1, SQOR, SRSF12, STK17A, STX12, SUFU, SWT1, TACSTD2, TBX3, TCAF2, TCEANC2, TEAD3, TEAD4, TESK2, TFE3, TGIF2, THBD, TICAM1, TIFA, TIMM23B, TM4SF1, TMEM169, TMEM185B, TMEM25, TMEM42, TNFRSF12A, TNFRSF1A, TOB1, TRAF4, TRAPPC14, TRIM15, TRIM40, TSC22D1, TTLL11, TUBA1C, TUBB6, TYSND1, UBAP1, UBE2D1, UMPS, UPP1, URGCP, USP30, USP36, UTP14A, UTP3, VAPA, VASP, WDR1, WTAP, YRDC, YWHAH, YWHAZ, ZBTB5, ZC2HC1C, ZER1, ZFP1, ZFP14, ZFP64, ZFP90, ZFYVE1, ZFYVE27, ZKSCAN1, ZKSCAN3, ZMYM3, ZNF165, ZNF248, ZNF552, ZNF584, ZNF599, ZNF616, ZNF672, ZNF74, ZSCAN26, ZYX
Column: Table2.xlsx-Table_S2-3-Unnamed_1

Genes (73): AGR3, ALDH3B2, APOD, ATP6V1B1, BMP7, BPIFB1, CACNA1E, CACNG4, CALB1, CDH17, CDX1, CDX2, CEACAM5, CHGA, CIDEA, COL11A1, CPB1, CRABP2, CYP4B1, DIRAS1, DLX3, DRC11, EIF5B, ELAPOR1, FSIP1, FXYD3, GAL, GATA3, GRIA2, HOXB13, HOXB9, HOXC10, HOXC6, HOXC9, IRX5, KRT12, KRT15, KRT20, LIN28B, LMX1B, MAGEA3, MAPT, MMP3, MSMB, MUC12, MYB, NKAIN1, NLK, NOX1, NPY1R, OLFM4, PHGR1, PLPPR3, PPP1R1B, PPP2R2C, PRAME, PTGER3, REG4, SCGB1D2, SCUBE2, SFRP2, SLC39A6, SOX2, SPDEF, SPOCK1, STC2, TFAP2A, TFAP2C, TRIM72, TTC39A, TYRP1, VAX2, ZIC5
Column: Table2.xlsx-Table_S2-3-Unnamed_2; Table2.xlsx-Table_S2-3-Unnamed_3

Genes (27): ADGRF1, AGR2, ATP10B, CAPN8, CASR, CEACAM6, CRISP3, DUOX2, EPS8L3, ERN2, FAM3D, FGF19, GALNT5, GCNT3, HHLA2, KCNS1, MISP, MMP1, MUC1, MUC5B, MUCL3, SCGB3A1, SLC44A4, SLC6A20, TCN1, TFF1, TFF2
Column: Table2.xlsx-Table_S2-3-Unnamed_4; Table2.xlsx-Table_S2-3-Unnamed_5

Genes (367): ADAM10, AGTPBP1, AGXT, AIP, AKR1A1, AKR7A2, AKT1S1, ALKBH7, AMBP, ANAPC11, ANAPC15, AP2S1, AP3B1, AP4E1, APOA2, APOC1, APOC3, ASGR1, ASPDH, ATP5MC2, ATP5MG, ATP5PO, ATR, AUP1, AURKAIP1, AZGP1, BAD, BLVRB, C19orf53, C8orf82, CARHSP1, CCDC106, CCDC124, CD81, CD99, CDK10, CDK12, CFAP410, CHADL, CISD3, CNOT6, COA3, COMMD7, COPE, COPS6, COPS7A, COPZ2, COX4I1, COX6A1, COX7A2, COX7C, COX8A, CTDSP1, CTSF, CUEDC2, CUTA, CYLD, CYP27A1, CZIB, DCTN3, DCXR, DDHD1, DDX49, DERA, DGCR6L, DHPS, DHRS12, DHRS4L2, DNAJB2, DNAJC4, DNPH1, DPM3, DPP7, DYNC2I2, DYRK2, ECSIT, EEF1D, EIF3G, EIF4E2, EIF4EBP1, EIF4EBP3, EIF4G3, ELK4, ELOB, ELOF1, ELP5, EOGT, ERAL1, ERGIC3, EXOSC5, FAAH, FAAP20, FAHD2A, FAM174C, FAM20C, FAM89B, FBL, FCGRT, FIS1, FKBP8, FUOM, FUZ, FXYD1, GABARAP, GALE, GALT, GAMT, GCAT, GLOD5, GLRX5, GON4L, GPS1, GPT, GSTK1, H1-10, HAGH, HAX1, HCFC1R1, HDDC3, HINT2, HIRIP3, HMG20B, HMGCL, HPN, HSD11B1L, HSD17B10, HSD17B8, HSF1, HTRA2, ISOC2, ITGA6, IZUMO4, JMJD4, JMJD8, JTB, KANSL3, KDELR1, KDM5A, KIF2A, KRTCAP2, LACC1, LAGE3, LAMTOR2, LDHD, LRRC47, MACROD1, MAP2K7, MASP2, MCAT, MCRIP1, MCRIP2, METRN, METTL26, MICOS13, MLST8, MMP24OS, MOSPD3, MPDU1, MPG, MPND, MPST, MRPL11, MRPL12, MRPL14, MRPL16, MRPL2, MRPL23, MRPL24, MRPL43, MRPL54, MRPL55, MRPL57, MRPS11, MRPS15, MRPS18B, MRPS2, MRPS24, MRPS26, MRPS28, MRPS34, MSRB1, MSRB2, MTX1, MYG1, MYL5, MYL6B, MZT2A, MZT2B, NAA38, NAPRT, NAXE, NCOA3, NDUFA11, NDUFA13, NDUFA2, NDUFA3, NDUFA9, NDUFAF3, NDUFB10, NDUFB11, NDUFB2, NDUFB7, NDUFB8, NDUFB9, NDUFS3, NDUFS6, NDUFS8, NENF, NHERF2, NHP2, NIN, NOP53, NOSIP, NPRL2, NPRL3, NSMCE1, NTHL1, NUBP2, OCIAD2, OST4, PACSIN3, PAG1, PAGR1, PARD6A, PARK7, PDAP1, PEBP1, PEX11G, PEX14, PEX16, PHB2, PHYHD1, PIH1D1, PMF1, PMVK, POLD2, POLR2E, POLR2I, POLR2J, PRADC1, PRDX2, PRDX5, PROC, PRRT1, PSMB4, PSMB6, PSMD8, PSMG4, PTOV1, PTPMT1, PTRHD1, R3HCC1, RAB11B, RAB17, RABAC1, RACK1, RALGAPB, RAP2A, RARRES2, RB1, RBKS, RC3H2, REEP6, REX1BD, RFNG, RNASEH2C, RNF130, RNF167, RNF5, ROBO1, ROMO1, RPA3, RPL10, RPL13A, RPL14, RPL18, RPL19, RPL22, RPL29, RPL3, RPL37A, RPL7A, RPL8, RPLP0, RPS14, RPS15, RPS16, RPS19BP1, RPS5, RPS6KB2, RUVBL2, S100A1, SAT2, SELENOH, SERGEF, SHMT2, SIGIRR, SIRT3, SIVA1, SLC25A1, SLC25A11, SLC25A26, SLC25A39, SLC66A2, SMCHD1, SMIM1, SMUG1, SNF8, SNRNP25, SNTA1, SORBS3, SPAG7, SPDYC, SPR, SSNA1, SSU72, STUB1, SURF1, SWI5, TALDO1, TANC1, TECR, THAP4, THAP7, THOP1, TIMM13, TIMM17B, TIMM50, TLE5, TMEM134, TMEM141, TMEM179B, TMEM205, TMEM219, TMEM222, TMEM82, TMUB1, TRAPPC2L, TRAPPC3, TRAPPC6A, TRMT112, TSR2, TSR3, TST, TSTD1, TTC36, TUFM, TXN2, TXNL4A, UBE2J2, UBXN6, UQCC3, UQCR10, UQCR11, UQCRC1, UROD, USE1, UXT, VPS13C, VPS28, WDR74, WDR83, ZFAND2B, ZNF358, ZNF511, ZNF576, ZNHIT1
Column: Table2.xlsx-Table_S2-3-Unnamed_6; Table2.xlsx-Table_S2-3-Unnamed_7

Genes (539): ABCE1, ABHD13, ABLIM1, ABLIM3, ACBD3, ACSL3, ACVR1B, AFTPH, AGFG1, AGO3, AGTR1, AHCTF1, AHI1, AKIRIN1, ANKLE2, ANKRD12, ANKRD26, APOL3, APPL1, AQP3, ARAP2, ARFGAP3, ARFGEF1, ARID4B, ARIH1, ARL13B, ARL5B, ATF1, ATF6B, ATG12, ATP2B1, ATRX, AZIN1, B4GALT5, BACH1, BACH2, BAZ1A, BAZ2B, BBX, BCL10, BCL6, BEND3, BIRC3, BLNK, BOD1L1, BPTF, BRAF, BRD10, BTBD1, BZW1, C14orf93, C19orf44, C2CD4A, CAST, CASTOR1, CBFB, CCAR1, CCDC50, CCDC88A, CCDC91, CD2AP, CDAN1, CDC37L1, CDC42BPA, CDIP1, CDK17, CDPF1, CEBPZ, CEMIP2, CEP350, CEP95, CFAP210, CFAP97, CHAF1A, CHAMP1, CHD1, CHD9, CHIC2, CHML, CHMP2B, CHUK, CKB, CNEP1R1, COQ10B, CORO1C, CPLANE2, CRCP, CREB3L3, CRK, CSPP1, CSRNP2, CTAG2, CUL1, CUL4B, CUL5, CWC22, CWC27, DBP, DCP1B, DDX10, DDX19B, DDX21, DDX3X, DDX59, DEK, DENND4A, DESI2, DGCR2, DHODH, DHRS13, DHX15, DICER1, DKC1, DLAT, DNAJA2, DNAJC27, DNTTIP2, DOLPP1, DUSP16, EAF1, EEA1, EGLN1, EHMT2, EIF2AK3, EIF2S1, ELL2, ENTPD7, ENTREP3, EPHA2, ERBIN, ERGIC2, ERN1, ESCO1, ESF1, ETF1, FAAP24, FAM107B, FAM133B, FAM76B, FAM89A, FBXO45, FEM1B, FOXP1, FRMD6, FRMD8, FYB2, FYTTD1, FZR1, G2E3, G3BP1, GAREM1, GATAD2A, GCC2, GCH1, GCLM, GLI4, GLMN, GNA13, GNL3, GOLGA4, GOLGB1, GOLPH3, GOLT1B, GOT1, GPATCH2, GPCPD1, GPR135, GPR39, GRAMD4, GRHL1, GRSF1, GSKIP, GTF2E2, GYS1, HAPSTR1, HAT1, HDAC5, HDHD3, HIF1A, HIPK3, HIVEP2, HOOK1, HOOK3, HYCC1, ICE1, IFNAR1, IFT74, IGBP1, IL6ST, ING4, INIP, INPP1, INPP5K, INPPL1, INTS6, IPMK, IRAK2, ITSN2, KATNB1, KCNK1, KDM7A, KDSR, KIAA0040, KIAA0586, KIF5B, KLF5, KLHL22, KMT5A, KRAS, KTN1, LARP4B, LARP7, LATS2, LDLR, LIG4, LIMS1, LLGL1, LNX2, LONRF1, LPGAT1, LPP, LRRC8B, LRRCC1, LSM11, LYSMD3, LYST, MAFF, MANBAL, MAP1LC3B, MAP2K4, MAP4K5, MAPK4, MAPK6, MAPRE1, MARCHF7, MARS2, MBNL1, MBNL2, MCHR1, MCL1, MCMBP, MGA, MIER1, MIGA2, MKS1, MLH3, MMD, MPHOSPH10, MPHOSPH8, MR1, MTRR, MYC, N4BP2L2, NAA15, NAA16, NAB1, NAMPT, NAT1, NAV2, NEK1, NFKB1, NIFK, NIPBL, NKRF, NNMT, NOC3L, NOL8, NOLC1, NR5A2, NRAS, NRBF2, NRP1, NUDCD1, NUFIP2, NUP153, NUP50, NUP54, NUP98, OAZ2, OFD1, OGFOD1, OSGEPL1, OSGIN2, OTUB1, OTUD4, OTULIN, PAK2, PANX1, PAQR7, PCM1, PDE12, PDS5B, PELI1, PHF14, PHF20L1, PHF3, PHIP, PHLDA1, PIBF1, PIGA, PIK3C2A, PIP5K1A, PITPNB, PKN2, PLAA, PLCD1, PLEKHA3, PLEKHB2, PLOD2, PMM2, PNPLA8, POC1B, POGK, POLA2, POLG2, POLK, POLL, POLR1F, POLR1G, POLR3C, PPIG, PPP1R15B, PPP1R18, PPP2CB, PPP2R5E, PPP6R3, PRELID3B, PRKCI, PRP4K, PRPF38B, PRPSAP2, PRUNE1, PSMD12, PTP4A1, PTP4A2, PTPN12, PYROXD1, QKI, QSER1, RAB27A, RAB3GAP2, RAB6A, RAD50, RALGDS, RANBP6, RAP1B, RASGEF1B, RASSF8, RB1CC1, RBM15, RBM26, RBM47, RBM7, RBM8A, RCOR1, RECQL5, REV3L, RFFL, RHOBTB2, RHOU, RIC8B, RIF1, RIPK2, RLF, RLIM, RNF168, RNF19A, RNF26, RNF34, RNF4, RNF6, RO60, ROCK1, ROCK2, RP2, RPRD1B, RPS6KB1, RTP3, RUFY2, SAMD8, SCAF11, SEC23IP, SENP6, SERPINB9, SERPINE1, SETD2, SETD3, SFPQ, SGMS2, SGPP1, SH3GLB1, SKIC3, SLC20A1, SLC25A32, SLC25A34, SLC27A1, SLC30A1, SLC38A2, SLC71A1, SLK, SLX4, SMAD5, SMARCA5, SMARCD2, SMC4, SMC5, SMIM13, SMIM32, SMYD4, SNAP47, SNIP1, SNX9, SOAT1, SOCS6, SOWAHC, SPIDR, SPRY2, SPTBN1, SRFBP1, SRSF11, SS18, SSB, STOM, STRN3, STX3, SYNCRIP, SZT2, TAB1, TAF5L, TARS1, TASOR, TAX1BP1, TBC1D15, TBL1XR1, TCF7L2, TDG, TENT5A, TEX10, TGFB3, TGM2, TGS1, THAP8, THOC5, THPO, TIPRL, TLCD3A, TMCO4, TMEM101, TMEM263, TMF1, TMPRSS2, TNFRSF1B, TNPO1, TOP1, TOP2B, TP53BP2, TPR, TPST1, TRIM35, TRIP11, TRMT13, TSC22D2, TTC14, TTC23, TUT4, TWNK, U2SURP, UACA, UAP1, UBA2, UBE2B, UBE2D3, UBE2J1, UBE2V2, UBE2W, UBQLN1, UGGT2, UPF3B, URB2, USP12, USP16, USP38, USP8, UTP25, UTP4, VCL, VCPIP1, VEGFA, VEZF1, VEZT, VMA21, VMA22, VPS13A, VPS37A, WAPL, WBP4, WDR36, WDR43, WEE1, WWC1, XIAP, XRCC1, XYLT2, YAF2, YAP1, YWHAG, ZBTB11, ZBTB2, ZBTB21, ZBTB22, ZBTB41, ZBTB43, ZBTB48, ZDBF2, ZDHHC24, ZFP36L2, ZFP41, ZNF138, ZNF141, ZNF18, ZNF195, ZNF217, ZNF254, ZNF292, ZNF341, ZNF362, ZNF367, ZNF37A, ZNF460, ZNF491, ZNF518A, ZNF597, ZNF644, ZNF775, ZNF800, ZSCAN2, ZSWIM6, ZSWIM9, ZXDB
Column: Table2.xlsx-Table_S2-3-Unnamed_8

Genes (540): ABCE1, ABHD13, ABLIM1, ABLIM3, ACBD3, ACSL3, ACVR1B, AFTPH, AGFG1, AGO3, AGTR1, AHCTF1, AHI1, AKIRIN1, ANKLE2, ANKRD12, ANKRD26, APOL3, APPL1, AQP3, ARAP2, ARFGAP3, ARFGEF1, ARID4B, ARIH1, ARL13B, ARL5B, ATF1, ATF6B, ATG12, ATP2B1, ATRX, AZIN1, B4GALT5, BACH1, BACH2, BAZ1A, BAZ2B, BBX, BCL10, BCL6, BEND3, BIRC3, BLNK, BOD1L1, BPTF, BRAF, BRD10, BTBD1, BZW1, C14orf93, C19orf44, C2CD4A, CAST, CASTOR1, CBFB, CCAR1, CCDC50, CCDC88A, CCDC91, CD2AP, CDAN1, CDC37L1, CDC42BPA, CDIP1, CDK17, CDPF1, CEBPZ, CEMIP2, CEP350, CEP95, CFAP210, CFAP97, CHAF1A, CHAMP1, CHD1, CHD9, CHIC2, CHML, CHMP2B, CHUK, CKB, CNEP1R1, COQ10B, CORO1C, CPLANE2, CRCP, CREB3L3, CRK, CSPP1, CSRNP2, CTAG2, CUL1, CUL4B, CUL5, CWC22, CWC27, DBP, DCP1B, DDX10, DDX19B, DDX21, DDX3X, DDX59, DEK, DENND4A, DESI2, DGCR2, DHODH, DHRS13, DHX15, DICER1, DKC1, DLAT, DNAJA2, DNAJC27, DNTTIP2, DOLPP1, DUSP16, EAF1, EEA1, EGLN1, EHMT2, EIF2AK3, EIF2S1, ELL2, ENTPD7, ENTREP3, EPHA2, ERBIN, ERGIC2, ERN1, ESCO1, ESF1, ETF1, FAAP24, FAM107B, FAM133B, FAM76B, FAM89A, FBXO45, FEM1B, FOXP1, FRMD6, FRMD8, FYB2, FYTTD1, FZR1, G2E3, G3BP1, GAREM1, GATAD2A, GCC2, GCH1, GCLM, GLI4, GLMN, GNA13, GNL3, GOLGA4, GOLGB1, GOLPH3, GOLT1B, GOT1, GPATCH2, GPCPD1, GPR135, GPR39, GRAMD4, GRHL1, GRSF1, GSKIP, GTF2E2, GYS1, HAPSTR1, HAT1, HDAC5, HDHD3, HIF1A, HIPK3, HIVEP2, HOOK1, HOOK3, HYCC1, ICE1, IFNAR1, IFT74, IGBP1, IL6ST, ING4, INIP, INPP1, INPP5K, INPPL1, INTS6, IPMK, IRAK2, ITSN2, KATNB1, KCNK1, KDM7A, KDSR, KIAA0040, KIAA0586, KIF5B, KLF5, KLHL22, KMT5A, KRAS, KTN1, LARP4B, LARP7, LATS2, LDLR, LIG4, LIMS1, LLGL1, LNX2, LONRF1, LPGAT1, LPP, LRRC8B, LRRCC1, LSM11, LYSMD3, LYST, MAFF, MANBAL, MAP1LC3B, MAP2K4, MAP4K5, MAPK4, MAPK6, MAPRE1, MARCHF7, MARS2, MBNL1, MBNL2, MCHR1, MCL1, MCMBP, MGA, MIER1, MIGA2, MKS1, MLH3, MMD, MPHOSPH10, MPHOSPH8, MR1, MTRR, MYC, N4BP2L2, NAA15, NAA16, NAB1, NAMPT, NAT1, NAV2, NEK1, NFKB1, NIFK, NIPBL, NKRF, NNMT, NOC3L, NOL8, NOLC1, NR5A2, NRAS, NRBF2, NRP1, NUDCD1, NUFIP2, NUP153, NUP50, NUP54, NUP98, OAZ2, OFD1, OGFOD1, OSGEPL1, OSGIN2, OTUB1, OTUD4, OTULIN, PAK2, PANX1, PAQR7, PCM1, PDE12, PDS5B, PELI1, PHF14, PHF20L1, PHF3, PHIP, PHLDA1, PIBF1, PIGA, PIK3C2A, PIP5K1A, PITPNB, PKN2, PLAA, PLCD1, PLEKHA3, PLEKHB2, PLOD2, PMM2, PNPLA8, POC1B, POGK, POLA2, POLG2, POLK, POLL, POLR1F, POLR1G, POLR3C, PPIG, PPP1R15B, PPP1R18, PPP2CB, PPP2R5E, PPP6R3, PRELID3B, PRKCI, PRP4K, PRPF38B, PRPSAP2, PRUNE1, PSMD12, PTP4A1, PTP4A2, PTPN12, PYROXD1, QKI, QSER1, RAB27A, RAB3GAP2, RAB6A, RAD50, RALGDS, RANBP6, RAP1B, RASGEF1B, RASSF8, RB1CC1, RBM15, RBM26, RBM47, RBM7, RBM8A, RCOR1, RECQL5, REV3L, RFFL, RHOBTB2, RHOU, RIC8B, RIF1, RIPK2, RLF, RLIM, RNF168, RNF19A, RNF26, RNF34, RNF4, RNF6, RO60, ROCK1, ROCK2, RP2, RPRD1B, RPS6KB1, RTP3, RUFY2, SAMD8, SCAF11, SEC23IP, SENP6, SERPINB9, SERPINE1, SETD2, SETD3, SFPQ, SGMS2, SGPP1, SH3GLB1, SKIC3, SLC20A1, SLC25A32, SLC25A34, SLC27A1, SLC30A1, SLC38A2, SLC71A1, SLK, SLX4, SMAD5, SMARCA5, SMARCD2, SMC4, SMC5, SMIM13, SMIM32, SMYD4, SNAP47, SNIP1, SNX9, SOAT1, SOCS6, SOD2, SOWAHC, SPIDR, SPRY2, SPTBN1, SRFBP1, SRSF11, SS18, SSB, STOM, STRN3, STX3, SYNCRIP, SZT2, TAB1, TAF5L, TARS1, TASOR, TAX1BP1, TBC1D15, TBL1XR1, TCF7L2, TDG, TENT5A, TEX10, TGFB3, TGM2, TGS1, THAP8, THOC5, THPO, TIPRL, TLCD3A, TMCO4, TMEM101, TMEM263, TMF1, TMPRSS2, TNFRSF1B, TNPO1, TOP1, TOP2B, TP53BP2, TPR, TPST1, TRIM35, TRIP11, TRMT13, TSC22D2, TTC14, TTC23, TUT4, TWNK, U2SURP, UACA, UAP1, UBA2, UBE2B, UBE2D3, UBE2J1, UBE2V2, UBE2W, UBQLN1, UGGT2, UPF3B, URB2, USP12, USP16, USP38, USP8, UTP25, UTP4, VCL, VCPIP1, VEGFA, VEZF1, VEZT, VMA21, VMA22, VPS13A, VPS37A, WAPL, WBP4, WDR36, WDR43, WEE1, WWC1, XIAP, XRCC1, XYLT2, YAF2, YAP1, YWHAG, ZBTB11, ZBTB2, ZBTB21, ZBTB22, ZBTB41, ZBTB43, ZBTB48, ZDBF2, ZDHHC24, ZFP36L2, ZFP41, ZNF138, ZNF141, ZNF18, ZNF195, ZNF217, ZNF254, ZNF292, ZNF341, ZNF362, ZNF367, ZNF37A, ZNF460, ZNF491, ZNF518A, ZNF597, ZNF644, ZNF775, ZNF800, ZSCAN2, ZSWIM6, ZSWIM9, ZXDB
Column: Table2.xlsx-Table_S2-3-Unnamed_9

Genes (105): ADCY6, ADCY9, AGAP1, AGO1, ANGEL1, APC2, ARAP1, ARHGAP19, ARHGEF37, BCL2L2, BLTP2, C14orf132, C3orf18, CAMKK2, CBX6, CBX7, CMTM4, CRAMP1, CTDSP2, CTIF, CYB561D1, DEF8, DENND11, ELK1, EXTL3, FAM168A, FAM168B, FZD4, GNG7, GPR107, GPRASP2, HDAC4, HIC2, HIF1AN, HMBOX1, HPS4, HTT, IP6K1, IQSEC1, IRGQ, KHNYN, KIF13B, KIF1B, KLF13, LRRC3, MAST3, MAVS, MBTPS1, MEGF8, MLEC, MTMR3, MVB12B, NACC2, NATD1, NF2, NIPAL3, NOP9, NSD1, NTN1, OPA3, PCNX3, PDPK1, PGPEP1, PIP4K2B, PKD1, POLDIP3, POLG, PPARA, PPM1F, PRX, PSKH1, PTK2B, PTPRJ, PWWP3A, RGP1, RNF216, RPS6KA2, RPTOR, RXRA, SAP30L, SBF1, SLC46A1, ST3GAL1, ST3GAL2, STK35, SZRD1, TBC1D13, TBC1D16, TBC1D9B, TEF, TFDP2, THRA, TMEM94, TOM1L2, TPCN1, UBN1, UNC119B, UNC13B, USP22, WDR37, WDTC1, ZBTB42, ZFTA, ZNF395, ZNF740
Column: Table2.xlsx-Table_S2-3-Unnamed_10; Table2.xlsx-Table_S2-3-Unnamed_11

Genes (62): ARHGAP11A, ATAD5, BARD1, BRCA1, BUB1B, CCNF, CDC6, CDCA4, CDCA8, CENPA, CHEK1, CIP2A, CIT, CKAP2L, DBF4B, DEPDC1, DTL, EME1, ERCC6L, ESPL1, EZH2, FANCB, FBXO5, GINS1, GTSE1, HJURP, HROB, KIF11, KIF15, KIF18A, KIF18B, KIF23, KIF4A, LMNB1, MCM10, MCM2, MCM8, NCAPH, NEK2, NUF2, NUSAP1, OIP5, PIF1, POLD1, POLQ, PRR11, PSMC3IP, RAD54L, RFC4, RUMY1, RUMY2, SGO1, SGO2, SPAG5, SPDL1, TACC3, TICRR, TPX2, TROAP, TTK, XRCC2, ZWINT
Column: Table2.xlsx-Table_S2-3-Unnamed_12; Table2.xlsx-Table_S2-3-Unnamed_13

Genes (23): ARSD, DDX3Y, EIF1AX, EIF1AY, GYG2, KDM5D, KDM6A, NLGN4Y, PFN2, PLEK2, PNPLA4, PUDP, PZP, RPS4Y1, SERTM2, SLC23A3, SLC49A3, TBL1Y, TMSB4Y, USP9Y, UTY, VWCE, ZFY
Column: Table2.xlsx-Table_S2-3-Unnamed_14; Table2.xlsx-Table_S2-3-Unnamed_15

Genes (93): ADGRG2, ANKRD35, APOBEC3F, BATF2, BCHE, BTN3A1, C4orf33, CCL25, CMPK2, CMTR1, CNP, CSAG2, CSAG3, CXCL10, CXCL11, DDX60, DDX60L, DNAJC12, EIF2AK2, EPSTI1, FZD3, GBP4, HELZ2, HERC5, HERC6, HLA-B, HSH2D, IFI27, IFI35, IFI44, IFI44L, IFI6, IFIH1, IFIT1, IFIT2, IFIT3, IFITM1, ILDR1, ISG15, KCNN2, KLHDC7B, KRT39, LAMP3, LDLRAD1, LGALS3BP, LRRC43, MAGEH1, MAP2, MARVELD3, MOV10, MT1X, MX1, MX2, MYH4, NRXN3, NT5C3A, NUB1, OAS1, OAS2, OAS3, OASL, PARP12, PARP9, PML, PNPT1, RFX5, RIGI, RRAGD, RSAD2, RTP4, SAMD9, SHC4, SHISA5, SLAIN1, SLC35G1, SLC51B, SLFN12, SLFN13, SLFN5, SP100, SP110, STAT1, TAP1, TAP2, TDRD7, TPT1, TRIM21, TRIM5, TRIM6, UBE2L6, USP18, ZBP1, ZNFX1
Column: Table2.xlsx-Table_S2-3-Unnamed_16; Table2.xlsx-Table_S2-3-Unnamed_17

Genes (435): ABCD2, ABI3, ABR, ACRBP, ACVRL1, ADA2, ADAP2, ADCY7, ADPRH, AGAP2, AIF1, AKR1B1, ALOX5, AMPD3, ANXA2R, AOAH, APBA2, APH1B, APOBEC3D, APOBEC3H, ARHGAP22, ARHGAP25, ARHGAP27, ARHGAP30, ARHGAP4, ARHGAP45, ARHGDIB, ARHGEF2, ARHGEF3, ARHGEF6, ASAH1, ATP1A3, ATP2A3, ATP8B2, AXL, B3GNT8, BASP1, BCL11A, BCL11B, BCL2, BEST1, BEX4, BIN2, BLVRA, BTK, BTLA, BTN2A2, C16orf54, C1QA, C1QB, C1QC, C1orf54, C3AR1, CABP4, CACNA1I, CARD11, CARMIL2, CCND3, CCR5, CCR6, CD163, CD163L1, CD1E, CD2, CD244, CD27, CD28, CD300A, CD33, CD3E, CD3G, CD40LG, CD48, CD5, CD53, CD5L, CD6, CD72, CD74, CD84, CD86, CD8A, CD96, CELF2, CENPL, CETP, CHST11, CIITA, CLEC2D, CMKLR1, CMTM3, CPVL, CRACR2A, CRLF3, CRYBB1, CSF1R, CTSC, CTSS, CXCL16, CXCL9, CXCR3, CXCR6, CYBA, CYBB, CYP2S1, CYRIA, CYSLTR1, DAPP1, DCK, DEF6, DENND3, DGKA, DISC1, DMXL2, DOCK11, DOCK2, DOK2, EBI3, ELF4, EMB, ENG, EPB41L2, EPB41L3, EVI2B, FBN2, FBXO41, FCER1G, FCGR3A, FCHSD1, FCRL6, FERMT3, FGD2, FGD3, FLT4, FMNL1, FMNL2, FMNL3, FNBP1, FOLR2, FSCN1, FXYD5, FYB1, GAB3, GASK1B, GCNT1, GCSAM, GFI1, GGTA1, GIMAP4, GIMAP6, GIMAP8, GLIPR1, GMFG, GMIP, GNG2, GNPDA1, GP1BA, GPR132, GPR34, GPR68, GPSM3, GRAP2, GRPEL1, GZMA, GZMK, HDAC9, HENMT1, HK3, HLA-DMA, HLA-DMB, HLA-DOA, HLA-DOB, HLA-DPB1, HLA-DRA, HLA-E, HOXB6, HPSE, HVCN1, ICAM2, ICOS, IDO1, IKBKE, IKZF1, IKZF3, IL10RA, IL12RB1, IL21R, IL2RG, IL7R, IMPDH1, INPP4A, INPP4B, INPP5D, INTS6L, IPCEF1, ITGB2, ITK, ITLN1, JAML, KCNJ10, KCNK13, KCNQ1, KCTD17, KCTD7, KIF21B, KIF3C, LAIR1, LAPTM5, LAX1, LCK, LCP1, LEF1, LGALS9, LILRA1, LILRB4, LILRB5, LIMD2, LIMK1, LIPA, LPAR5, LPCAT2, LPXN, LRRC25, LRRK1, LST1, LY75, LY86, LY9, LY96, LYZ, MAGEF1, MAIP1, MAP4K1, MARCO, MCOLN2, MCTP1, MCUB, MICAL1, MICB, MILR1, MIS18BP1, MOB3A, MPEG1, MRAS, MS4A14, MS4A4A, MS4A7, MSR1, MYBL1, MYO1F, MYO1G, MYO5A, NAA40, NBEAL2, NCF4, NCKAP1L, NDST3, NEFH, NELL2, NFE2L3, NLRC3, NLRC4, NLRC5, NLRP1, NPL, NSMAF, OPRL1, OSBPL3, OSBPL7, OTULINL, OXCT1, P2RX5, P2RY10, P2RY12, P2RY13, P2RY14, P2RY6, P2RY8, PACC1, PAQR8, PARVG, PATL2, PCNX2, PCYOX1L, PDCD1, PDE1B, PDE6B, PDE7A, PFKFB4, PHETA2, PHF19, PIK3IP1, PIK3R5, PIK3R6, PILRA, PLA2G2D, PLAC8, PLCB2, PLEK, PLPBP, PLXNA1, PLXNC1, PPP1R16B, PPT1, PREX1, PRKCB, PRKCD, PRKCH, PRKCQ, PRKX, PRR5L, PSTPIP1, PTAFR, PTPN22, PTPN7, PTPRC, PTPRO, PYHIN1, RAB39B, RAC2, RASAL3, RASGEF1A, RASGRF1, RASGRP1, RASGRP4, RASSF3, RCSD1, RENBP, RGL1, RGS19, RHOF, RHOH, RNASE6, RTKN2, RTN1, RUNX2, RYR1, SAMD3, SAMHD1, SAMSN1, SCIMP, SCN1B, SDC3, SECTM1, SEL1L3, SELPLG, SEMA4D, SEMA6A, SEPHS2, SERBP1, SERPINF2, SEZ6L, SFMBT2, SH2D1A, SH3BGRL, SH3BP1, SHE, SIDT1, SIGLEC1, SIGLEC10, SIRPG, SIT1, SLAMF1, SLAMF7, SLAMF8, SLC16A9, SLC2A6, SLC37A2, SLC43A2, SLC44A2, SLC7A6, SLC7A7, SLC7A8, SLC9A9, SLFN12L, SNN, SNX20, SP140, SPN, SPOCK2, SPSB4, ST8SIA1, ST8SIA4, STK10, STK17B, SUSD1, SYK, SYNGR3, SYTL1, TAPT1, TBC1D10C, TBX21, TBXAS1, TESPA1, TFEC, THEMIS, THEMIS2, TIMD4, TLR10, TLR8, TMC6, TMC8, TMEM164, TMEM26, TMEM273, TMIGD3, TNFSF8, TRAF1, TRAF3IP3, TRAF5, TRAT1, TRPV2, TTYH2, TXLNB, TYROBP, UAP1L1, UBASH3A, UCP2, VAV1, VCAM1, VSIG4, VSIR, WAS, WIPF1, WNT10B, YWHAE, ZAP70, ZC3H12D, ZNF124, ZNF385A, ZNF430, ZNF431, ZNF701, ZNF831, ZNF85
Column: Table2.xlsx-Table_S2-3-Unnamed_18; Table2.xlsx-Table_S2-3-Unnamed_19

Genes (59): ADAMTS2, AEBP1, ALDH1A3, ANTXR1, ASPN, BGN, C1QTNF2, C1QTNF7, CLEC11A, COL14A1, COL3A1, COL5A1, COL8A1, CPXM2, CRISPLD2, DACT3, DCN, ECM1, ELN, EMILIN1, F2R, FBLN2, FNDC1, FOXF1, GEM, GGT5, HAND2, HEPH, INMT, IRAG1, ISLR, ITGA11, LRRC32, LUM, MFAP4, MGP, MMP28, MXRA5, MYH11, NGFR, NTF3, OGN, PCDH7, PODN, POSTN, PRELP, PTGIR, PTH1R, SGCA, SSC5D, SVEP1, SYNPO2, TAGLN, TCF21, THBS2, TMEM119, TMEM132E, VCAN, WFDC1
Column: Table2.xlsx-Table_S2-3-Unnamed_20; Table2.xlsx-Table_S2-3-Unnamed_21

Paper: PMC11649653 (part 17 of 19)
